Paper: PMC2562556
Gene lists read by software from the paper's tables and supplementary files (Rummagene). Names were converted to human gene symbols, whatever the organism studied; row order is not kept.

Column: v1.xml-Table_1-Gene
Genes (12): DTNBP1 SLC6A4 AKT1 DRD2 DRD4 DAO PPP3CC TP53 IL1B COMT MTHFR GABRB2
